Paper: PMC7292831
Source: Rummagene, which extracts columns of genes from supplementary tables. Genes are given as human symbols even where the study used another organism, and not in the table's order.

Column: 41392_2020_Article_187.nxml--Autophagy
Caption: different categories, including apoptosis, autophagic cell death, proptosis, ferroptosis, etc., according to the different mechanisms.7**3**  Regulated cell death and sorafenib resistance in HCCIRE1SHP-1AKTHDACIsMelatoninPSMD10ADRB2BCLAF1SNHG1(lncRNA)CapsaicinCD24miR-21miR-423-5pFerroptosisAIFM2ZFP36/TTPMT-1GELAVL1
Genes (10): ADRB2 AIFM2 AKT1 BCLAF1 CD24 ELAVL1 ERN1 MT1G PSMD10 PTPN6
